Paper: PMC12153882
Gene lists read by software from the paper's tables and supplementary files (Rummagene). Names were converted to human gene symbols, whatever the organism studied; row order is not kept.

Column: animals-15-01580.nxml-Table_A2-Antibodies
Genes (5): BAX, CYP11A1, CYP19A1, GAPDH, PCNA
